Gene lists read by software from the paper's tables and supplementary files (Rummagene). Names were converted to human gene symbols, whatever the organism studied; row order is not kept.

Genes (802): GPC6, STK31, PSG4, ADAMTS2, RABGAP1L, POTEB, OR4C46, LRRC72, DLX5, AKR1C4, WWOX, HIF3A, PDE1C, BNC2, CTNNB1, FAM13C, MAGEA11, JAM3, THSD4, DCHS2, DOK5, MTR, KCNG2, CA10, GYPA, TBC1D3H, UNC13B, SMPX, MAL2, PRMT3, FAM110C, SNED1, ZFR2, KRTAP12-1, MAGEB2, NEUROD6, PLPPR1, ZBED1, NRSN1, H2BW1, RDH14, ZNF730, CFAP47, LRRC3B, ZNF624, EDNRA, RYR3, ZIC3, HTR5A, KHDRBS3, SLC38A4, UTP14A, TMEM200A, RBFOX3, TTC23L, SLCO1B3, STS, LRCH2, OR11H12, NSMF, KCNMB4, ADRA1A, TPGS2, VAC14, TP53TG3D, ZNF700, ADAMTS3, SPANXN1, MTUS2, EXD3, PPARGC1A, NFIB, TKTL1, SLC39A8, DTNA, CD1E, CTNND2, VRK3, SCAND3, PPP2R3A, GUCY2F, TNNT1, AFDN, ZFPM2, OR4C12, EFEMP1, LRRC4C, TUBGCP5, NOX3, ZNF678, MMP16, OR5B3, FOXA1, SARS2, TBXA2R, CATSPERD, USP26, GYPB, RERGL, GGTLC1, SLC39A11, BTBD3, TAF9B, AVPR1A, SCFD2, OTOS, PLEKHG4B, TENM3, CADPS2, AKAIN1, CRLF2, ZNF197, HEPH, IQUB, ZNF496, SAMD9L, HS3ST3B1, NLRP5, DNAH14, JAKMIP3, BCAP31, FAT3, ADGRL3, ZNF783, GLYATL2, ASPDH, SLC9C1, SPOCK1, SMIM17, CDH6, MALRD1, TNS3, KCNA4, DOCK3, ANHX, UNC93B1, CDC14C, ZNF365, LMNTD1, COL5A1, BDNF, GOLGA8T, POTEA, ZC3H12B, POM121L2, OR5AN1, POTEH, PNMA6A, LCE2C, FOXP3, MPHOSPH8, C11orf87, CENPVL2, TBX18, PLPP4, DNAI2, ZNF605, ENOX1, CLPP, EHMT1, MEI4, SLC4A4, MAGI2, RYR1, IMMP2L, RGS4, ID4, ZNF736, DYNC2I1, SLITRK2, ZNF251, ITPRID1, SPIDR, CFAP20DC, MRPS17, MCUB, ZNF469, CTNNA3, PPP4R3C, ARHGAP42, PRDM16, NALF2, OCM2, ATAD3C, CT45A9, CSAG3, USP17L20, NEXMIF, KLF15, NKAPL, EDA2R, NBEA, CYSLTR1, PCBP3, HS3ST4, BMP4, NRXN3, ONECUT1, AMN1, ESRRG, C10orf143, SUN1, LRIG3, IL9R, BCL11B, ARHGAP32, GPHN, ETNPPL, ZNF536, ZNF124, KIAA1328, SUCLG2, OTUD7A, SORCS2, GRM3, AIFM1, RBMS3, HCRTR2, TSGA10, ACVR1, TEKT5, FLRT3, SORCS1, XPR1, WDR27, MOB3B, NETO1, NXPE1, CHCHD2, ELAC2, ERV3-1, TMC5, KDR, GRIK1, ANOS1, SKA1, GRM8, AGBL4, CCL25, MBL2, CCBE1, UNC5D, PRKCZ, ZNF746, IRX3, ADGRB1, MSR1, POTEG, CACNA1H, KIF21A, DEFB116, ZNF462, CADM1, DLGAP2, AASS, SDK1, COPG2, PLS3, MTNR1A, NPBWR1, ZNF780B, CYP2C9, MUSK, ARPP21, HTR1A, SLITRK4, DBX2, GRIA3, CDH8, PIK3C2G, DNASE2, ZNRF4, ACTL8, CFAP74, OR10C1, TRHR, DCUN1D4, OR5L1, FAM156B, TRARG1, AR, ZDHHC15, NEDD4L, SLC39A12, PALM, ADGRA1, TCAF2, EDA, STK3, SLC25A21, TMTC2, KCNK2, KLRC1, ROPN1B, KCNS3, RASIP1, FHIT, MPPED1, OR9Q2, APLNR, ZNF879, MUC19, NXF2B, KRABD5, ZNF782, SEMA3E, TSHZ3, FAHD2A, KRTAP7-1, GAREM1, CWF19L2, NRK, KCNH5, EYA1, PRKD1, GREM2, UBE2E2, GOLGA6L2, GPC3, TMEM114, MN1, TASP1, LAMA1, PPP2R3B, FRMPD4, VCX3A, ZNF573, TMEM200C, ZNF684, UNC13C, AGAP1, AGTR2, VWC2, LHFPL6, FRG1, WARS2, ZNF250, IL1RAPL1, RIMBP2, RASA3, GJA1, TJP1, DNAAF5, SPATA31C2, TXNL4A, NEGR1, STK32B, MEX3C, CDK8, FAM216B, MAP1B, CAMTA1, DNAH7, SLC10A3, CHL1, LRP1B, FAM53A, OR7C1, ZNF479, IRF4, CCDC169-SOHLH2, SACK1B, ZFPM1, KITLG, FGFRL1, ALDH3B2, ST8SIA6, CLXN, CFC1B, SPANXN5, SLC10A2, GNAL, GALNT9, CCDC7, HS3ST3A1, SH3GL3, PDHA2, HCN1, TP63, POFUT2, HHAT, MAGEC1, SOX5, TAC1, FLRT2, ZNF157, ZNF57, SLC35F3, PABPC1L2A, TRIM24, ZNF732, PLA2G2C, OR7C2, KCNH8, GATA6, PIEZO2, SOX3, GRIN2B, CT47A7, LRRC4B, INPP4B, CHST9, COL12A1, RAB28, PCDH19, PDZRN4, EXOC6B, ADAMTSL5, GPR35, PPP1R9A, SLC16A9, SAMD5, NPR3, ATP10B, ADAMTS5, DNAH5, CUX2, PID1, RTL4, TTC32, ZNF628, CHRNA7, UPRT, SPANXN2, ZEB1, CCDC198, MYO3A, PDGFRA, WDPCP, DRAM2, LRRC49, RAX2, THSD7B, BAIAP2L1, COL24A1, CXADR, KCNU1, ADAM32, YJU2, SPIN2A, SYCE1, GRID1, TSHZ2, ZNF25, KIAA1217, HEMK2, FGFR2, B4GALNT4, SAGE1, ZNF268, PRR5-ARHGAP8, PLCB1, OR14J1, SEMA6D, MGST1, KCNT2, TRIM49, CNTNAP2, OR9A2, NOC4L, NFATC1, NMU, RGPD4, FAM47C, ANKEF1, COG6, MORC1, ANKRD36, HPSE2, CRPPA, GRM7, GABRB2, PRLR, TSPAN3, RASEF, CEP112, FPGT-TNNI3K, PTPRG, ATP8A2, CNTN1, RP1, OPHN1, POTEE, TMEM117, CHODL, MLXIPL, CYP4F22, EYS, SNTG1, ZNF254, CTNNA2, TRIM64C, OR5M8, MAGEH1, PARD3, NDST3, B3GALT5, PDE10A, NRP1, EPB41L3, POTEF, CTSL, DCDC1, ATP11A, GLB1L2, COX10, BANP, AMER3, FAM90A7, MAP2K3, NOL4, BAGE4, MAGEB16, AURKAIP1, LANCL3, SDR9C7, TBX3, WDR36, GIMAP4, CAMSAP3, MUC5B, RARB, ZNF322, NXPH1, COX7B2, FAM120B, CHRNA4, LUZP2, FOXQ1, VAT1L, ARSD, TTC34, RAP2A, OXGR1, LIPI, GAS1, RGS9, CCZ1B, CXorf51B, ZNF853, C1QTNF8, FGF9, NRG3, SGCZ, COL6A1, CNTNAP5, PCSK2, CHD5, F2RL3, WDR7, CACNA1A, KIF2B, COL21A1, FSCB, SEC16B, CDH18, PGR, OR2V1, TMPRSS9, COL4A1, PLAAT5, DMP1, LY6E, TREX2, CNTNAP3, SLC25A41, PLD5, PPP1R15A, CST11, PARD3B, KAZN, MAGED1, ZNF354A, TMTC1, SPEF2, TNFSF9, SH3BP4, ZXDA, CELF5, CTAGE9, GTPBP6, NRCAM, PSD3, CYP4A11, TRIM64, B3GLCT, SPATA31D3, BARX1, HCCS, CFAP46, IL22RA2, NUDT10, LSAMP, LSM14B, SPAM1, TRO, RASGEF1C, SPIN2B, TIAM1, HTR1E, ACR, OPRK1, ZNF239, PODXL, C16orf78, GAGE8, ANGPTL8, PTN, EEF1A2, PTGFR, ANO5, NELL2, PDGFA, AKAP6, LRPAP1, OR10P1, CXCL13, SLCO1B1, ZMAT1, SRD5A2, PAK5, NTRK2, PLA2G4C, DMD, ZNF865, PLXNB3, ABLIM2, ANKS1B, NLRP7, C2CD4C, GFPT2, PRKG1, TBCK, OR4Q3, OR2T34, ARHGAP20, DLG2, GPC1, IQCJ, FUT8, DPY19L1, RANBP17, PRICKLE1, CPNE7, DDIT4L, NEK10, EPB41L2, ZNF721, CHIC1, TMCO5A, GBP7, ZNF257, ZNF200, HTR7, POTEM, PCDH15, DPP10, ZNF565, TNFRSF11B, PRAMEF6, ADGRL2, ARHGAP21, SLC25A26, PPDPFL, MYOM2, MMEL1, FOXR2, CACNA2D3, COX11, MYCN, PITX2, MEIS2, DCC, QTGAL, GPR158, ARHGAP6, MUC5AC, PPP1R2C, FAM209B, ATP8B1, COL18A1, SGCG, GPC4, XKR4, ZNF718, PRMT6, ADAM7, AMER1, OR13H1, ENKUR, KLK12, ZNF729, KIF1A, EDRF1, CKAP2, GRIA1, ISX, SLC13A1, ASB1, NRXN1, HDAC9, TSPAN8, ZNF140, HUWE1, TAFA4, FBXO15, ZNF778, CHRDL1, SPACA7, CCDC171, BBS9, TBC1D3K, RGS6, WSCD1, NPAS3, SAXO1, CLDN17, ARMC3, ZMAT4, SLC5A7, CNTNAP4, CDH20, PDE3A, HAUS7, METTL27, ASB3, ADAMTS18, NAV3, ADAMTSL3, CWH43, GJA4, RBMXL3, LRRTM1, SHOX, RAN, GHITM, KLF8, ALKAL1, COBL, OR10J5, CERS3, PTPRN2, IL15, NUBPL, SNCAIP, ZNF557, KLHL17, ARHGEF7, ZNF420, MACROD2, MATN1, CSMD1, VSTM5, TPPP, CCDC178, OR4C45, G6PD, OR4L1, FASTKD3, FOXP2, NR0B1, IL1RAPL2, PLCZ1, FMN1, PRSS41, EDIL3, PTPRR, ALG13, OBSCN, CEP70, SLC44A5, ZNF699, MAEA, TPRX1, ROBO1, TCF4, GREB1L, ZCWPW2, CAPZA3, CHD1L, NGF, CDH11, DLC1, ADAMTS6, RNF152, ASMTL, RPH3AL, KIF16B, FLT4, OR14C36, IVL, PXDNL, PLXDC2, CALN1, CTDP1, ZXDB, ACSF3, BEST2, C6orf118, SUPT3H, THSD7A, SPAG17
Column: pone.0173723.s006.xlsx-E_Granulocyte_AML_A-Gene
Caption: **S5 Table**  dLOCKs.This file contains ten tables labeled A–J.(XLSX)  Click here for additional data file

Genes (503): ZNF2, SLC6A5, SLC35G4, SOCS6, SYNJ2BP, PNCK, OR2V2, SLC6A19, SHOX, IPO5, PWWP3B, DLGAP2, ENPP1, FRG2, TMEM117, ARHGAP44, C16orf82, NPTX2, PAPPA2, BMP7, CEP112, BGN, FSHR, GAGE1, ADAM9, MAGEC3, ENPP7, ZNF12, DOCK1, AMACR, DGKI, TRIM49B, PDZD2, PHEX, FZD8, RYR2, DCDC2, ZNF208, ARSL, OR5L2, TWIST2, CRX, EFCAB6, ZNF146, C8orf34, PLCB4, PHACTR3, HHIPL2, CTBP1, CNTNAP2, MAGI1, GIMAP6, DAAM2, MTNR1B, LINS1, IFNGR1, MAP1LC3C, MUC2, ZNF891, OPTN, EPHB1, INSR, SMCP, RTL6, IDUA, LRCH2, ZNF736, ASB12, RAD18, NT5C1B, PIK3C2G, SYNPR, ZNF287, RLIM, SLC25A2, PLA2G2A, CTNNA3, AGXT2, MAPK10, FAM78B, ZFP69B, KRTAP12-3, ENPEP, PDE10A, ZNF333, APCS, ZDBF2, GOLGA8S, DEFB115, C8orf48, TRPC6, MID1, SPATS1, MEX3B, AUTS2, PARD3, EBF3, NLRP4, OR5F1, UNC5D, ZNF485, LMX1A, CCDC169, SPATA31D1, GPX6, PRDM2, UXT, ZSCAN30, CD1B, AMELX, ADCY1, DUS3L, NSMCE3, KLKB1, PLPP2, GAGE12I, JAKMIP1, TAS2R16, UBE2V2, ANKRD20A1, OR9Q1, PTPRT, DOCK6, RNF180, GFPT2, NXF2, OR4C13, CABP5, TMEM229A, ULK4, DCAF4L2, POGK, PRTFDC1, PRKG1, EGFLAM, UBL5, FAM156A, PLXDC2, RAB40B, VCX3B, GALNT9, NUPR2, MYRIP, CARD11, NBPF9, SDHAF3, OR4S1, NAT2, ZNF184, HUNK, LRRC7, AHSP, TMEM260, CHLSN, CREB3L3, PTPRB, MAGED4, AQP4, ELF4, SAMD3, GHR, TRPC7, ZFP37, PRPS2, ISL1, OR6V1, PANX1, LGALS9B, GABRG3, TRIP12, LCN1, CASK, TSNARE1, SUCLA2, MAGI2, AVEN, PTK6, ASTN2, DMRTC1B, MAST1, SALL1, CCDC90B, CELF4, ISM1, CYP2C8, CADM1, ITPRIPL2, NPSR1, UBE2E2, SH3YL1, PSTPIP1, ISOC2, SLC12A7, HHIP, ADARB1, AKR1C8, RBFOX1, GRTP1, DMRT2, ARHGAP8, CYP4Z1, PRIM2, CRIPTO3, MAN2A1, LRRC66, KCNK1, OR4K13, USP17L7, KLHL29, CCDC106, FTHL17, KCNMB2, SMPD4, ZNF354C, KLK13, ATP13A1, XDH, ADPRHL1, TLE2, BOD1L2, N4BP1, KNDC1, REG1A, DCLK1, ZSCAN9, SKOR2, PHF2, KCNH1, IDH3G, POTEE, ZNF837, SEMA5A, ACP7, ZNF195, LRRC4B, CENPVL1, TOM1L1, SAMD9, ZNF7, KLHL3, SHISA6, GAB3, CHCHD3, RDH16, PTPRS, GPATCH2, KCNIP4, HNRNPCL2, CDYL, NXPE2, PRSS16, MRC1, PFKFB1, ZNF546, DDX53, OR5B2, CST8, TEX29, SLCO1C1, CCDC6, FHOD3, DHRSX, SSTR5, CPAMD8, ZNF117, MISP, SLITRK2, ZNF676, TAF1, OR5M9, MXRA8, OR2M7, FNDC1, SOD1, LHFPL3, WNT5A, FSHB, ZNF41, FMO3, MPPED2, GML, ZNF268, SHANK2, WASF3, DDX51, PLCZ1, AGBL1, UBE2M, ACVR1C, GRM7, GBP4, CTNNA2, CACTIN, KIAA1217, FAM167A, ZNF174, PDE6B, CLNK, SSX7, TTC34, ANKRD30B, TRPM3, MRO, ZPBP, DPYSL4, NLGN4X, FREM3, ELAVL2, SCHIP1, EHD2, OR2T29, HYDIN, PSG11, TAFA1, ADH6, IFNK, TRPC5OS, SNCAIP, ZNF596, USP17L21, VPS37D, SPACA5, OSBPL11, HAUS7, CXorf51A, FOXG1, ADGRD1, TMEM52, DCDC2C, FOXA2, XAB2, SPPL2B, TFDP3, MRPS5, CXorf49, HDAC6, HDGFL1, NALF1, VSTM2A, GPR75-ASB3, POTEI, ERCC6L2, AADACL2, SNX29, ELFN1, CD70, ETFBKMT, GLB1L3, LCE2B, TNP1, ZFHX3, DOCK4, FAM3D, PRKX, LAS1L, CIDEA, FAAH2, KLHL34, SASH1, DGCR6, PKP3, TMEM255B, ELOA2, NLRP2, BFSP1, PTCH1, ARHGEF9, USP46, UPRT, FLG, HSFX2, GJB3, ZFP14, ZNF181, FBN3, CT45A8, ZNF510, DLX6, PROZ, INPP4B, ARL15, DPP6, ZNF595, ACTRT2, TRIM49D1, GTF2F1, PRKAR1B, VN1R5, DDX10, ALKBH7, VIPR2, SLC66A2, ZBTB14, TRPC5, MAPK8IP3, SLC22A10, CEP72, DCC, GPR148, MAN2B1, NPAS3, RHOBTB1, CHRM2, NBPF20, NBPF15, KCNJ12, MAGEB3, CT47A6, PNPLA7, TRIR, FERMT1, OR2AP1, PIWIL1, PLCXD1, PRSS38, EMD, DUSP22, SGCE, PLEKHN1, CLEC3A, MIPOL1, DUSP26, OR2J2, KLF8, POTEH, OR11H2, AKR1D1, ZNF675, ZNF708, MECP2, OR1D5, SYT5, BAGE5, OR4A16, TCP11X2, THBS2, ZNF829, CEP128, TSLP, DPEP1, TAF4, TUBA3C, PENK, TUBGCP3, ZNF527, FIBIN, COLEC10, TAFA5, CTAGE1, COL6A2, TEKTL1, CCDC144A, ANKRD11, CTAGE6, PLK5, PTPRN2, NALCN, SHISA2, CSAG1, BACE2, VCAM1, KLHL14, TNFSF11, YJU2B, EYS, ATAD3B, KCNQ1, DPP10, TMEM270, ZNF248, CDK20, RXRA, CCDC190, SAMD12, OR2L13, ADCYAP1, ZNF37A, ZNF141, CNTN1, WDR72, SLC35F4, SPANXN3, TBX15, ARHGAP39, RFC3, TPSG1, IFT22, CADPS2, MACROD2, KRTAP21-3, OR4A5, RBFA, LAMP5, PRRG1, H2BW2, ADGRF4, CEP170, ATP6V1H, SNAP25, GPC5, ZNF583, TBC1D3F, ZNF718
Column: pone.0173723.s006.xlsx-E_Granulocyte_AML_A-Gene_1
Caption: **S5 Table**  dLOCKs.This file contains ten tables labeled A–J.(XLSX)  Click here for additional data file

Genes (308): ZNF397, TMEM238L, SH3GL3, CMKLR2, RAMP3, TUBB4A, CLDN3, PRDX4, XG, GLYATL1, ERICH3, LCE2A, ZFP92, SLC25A21, EZHIP, TLE6, NBPF10, RUSF1, ALLC, GIPC3, NEBL, BLK, RASAL3, GARIN5A, ALG1, ACTR3B, CBLL2, RRAGB, FAM20C, CYP2C19, NXF2, RNF32, PUDP, OR6C4, ZNF10, USP17L2, OR7A5, APBA3, SYT17, ST8SIA3, CT45A1, POTEB2, MAGED2, BTNL9, CST2, LRTM1, MYH14, SLC35D2, ZFP69, ADNP2, ZNF607, RNF133, ZNF792, ELAC2, PCSK4, ZNF582, POTEJ, BNC2, PTPRJ, SULT4A1, GIMAP7, SHISA9, NCKAP5, MGMT, ZNF33B, OPN1MW2, REG1B, FTO, ZNF524, OR4N2, RORA, NAT1, CADPS, ASCL1, PRSS21, ATF7IP2, RTBDN, PPDPF, SHC2, REM1, TOX3, B3GAT1, OTUD5, SCART1, ZNF681, DHCR7, LRATD2, EVC, CT45A7, GPX5, KLK10, SSC5D, ADRA2C, NXPE4, MC2R, PARM1, NAP1L2, GCNT7, TOLLIP, ZNF883, PAX7, TINCR, ADAMTSL1, OR6Q1, C16orf95, FANCC, TCP11X2, CDH2, AGBL4, RFPL4AL1, TEKT4, PNPLA6, PSMC4, MT1HL1, BDNF, ZNF454, ZNF491, PHF21B, RAB6D, NTN5, FAM50A, USP14, CDIN1, ZNF707, DOC2B, CYP4V2, PROX1, CCNY, FMN2, HSD17B6, KRTAP12-2, PCDHGA10, OR2G6, ACER1, CNKSR2, TPSD1, MAGEA9, SSX4, ZNF43, CNTNAP2, ZNF487, FOLH1, RXFP3, GAGE2E, SEC61G, SPRR4, SIGIRR, CAMK1D, GPR83, NOP53, TBC1D3H, TULP2, CLK4, PERM1, VAMP7, GSPT2, FTCD, MRLN, CT47A5, IBA57, SULT2A1, ZNF84, SLC25A6, MAGEB1, F7, WNT7A, ATP10A, RND3, AKR1C3, ZNF670, CXorf49B, TNNI3, CUL2, TAS2R39, GET3, OR5B17, ZNF716, OR5D18, SSUH2, ADAMTS9, HYAL4, SERPINA7, DIP2C, OR5P3, NT5C1B-RDH14, ATCAY, MAPK9, ADAM21, ZNF728, CD1C, LARGE1, OR4A15, LIFR, MRPS5, NBPF20, SLC22A25, BCORL1, OR1D4, ENTREP2, SPANXB1, GOLGA8J, LMF1, POM121L12, DIO2, NKD2, ZNF16, TWIST2, GAGE2D, SIN3B, JMJD4, ARMH4, PEG10, RNF212, SLC6A8, USP17L17, ERC2, ANKRD24, LYPD1, OR5AP2, ZNF777, SLC41A3, AXIN2, SACS, THNSL1, OLFM1, PLA2G2C, AVPR2, NCAPG2, DNER, GJB5, ZNF423, MOCS1, CBLN4, SOHLH2, TCERG1L, TPO, MAGEE2, ST6GAL2, ZKSCAN4, ZC4H2, WNT9A, CLDN8, NR2F2, NELL1, OR10AG1, ZNF75A, LONP1, LRRC30, TRPC5, ZNF34, RAB6C, HS3ST1, ZNF383, HNRNPCL1, EGFR, PAK5, H3-5, WWOX, ZNF253, OR11A1, GALNT17, MCM4, KIF15, TRIM49D2, BMPER, ADAM12, TBC1D3F, ZNF234, RAI14, OTX2, FBXO27, ATP23, BBOX1, OR2J3, ALPK2, PAX1, MAGI1, ZNF316, CYP4B1, XAGE5, KCNQ2, OR2T6, KHDRBS3, GPR158, OSR1, CDH13, SHANK3, ZNF727, PACRG, ARSF, ADARB2, SYT3, OR5AK2, ADH4, BSPH1, RYR2, BECN2, CFAP90, KRTAP21-2, MAGEC2, DNAJC30, PBX1, PHETA1, THSD4, MAPK4, LMTK2, SPATA19, ZNF98
Column: pone.0173723.s006.xlsx-E_Granulocyte_AML_A-Gene_2
Caption: **S5 Table**  dLOCKs.This file contains ten tables labeled A–J.(XLSX)  Click here for additional data file

Genes (190): ZNF490, HNRNPCL3, PLCB4, MZF1, RGPD4, CPPED1, OR4N4, GIMAP2, VSTM2B, CD1A, ADCY2, CDX4, ZNF317, SEC23IP, FRG2B, PRL, POTEB3, RGS7, RNF148, LMCD1, OR5B12, CST9L, IKBKG, DNAAF3, CT47A4, MAGEB4, C19orf25, RPSA2, THOP1, GJB4, CLDN4, TMEM18, OR2A4, ZNF302, DKK1, ZNF501, PROM2, KHSRP, SPMAP2, DPPA2, PRRX1, A1BG, GNG13, USP17L15, OR3A1, GTF2F1, MAGEA3, C10orf90, NCR1, OBP2A, STX2, ZNF233, CST3, ZP4, KLK11, APBA2, OPN1LW, MRLN, IGSF5, BAGE3, IGSF21, IZUMO1R, SPRR3, OR2T12, SYDE1, TBC1D22A, PAGE1, HSFX1, PSD3, OR4M1, NOC2L, FAM209A, PLA2G5, EMC10, CHCHD4, TRIM48, ATP5ME, OR5D13, ARSH, ADAMTS1, OR5P2, RABL2B, ADGRE3, KATNAL2, KIF25, CACNB2, ZNF737, PRR22, CELF2, MC3R, DEFB118, ZKSCAN8, PRSS22, CLEC19A, GRIN2A, NUDT7, PI15, COL20A1, CEP290, ADAMTS12, ADAMTS17, IGSF9B, ZNF32, SPTLC3, ZNF784, UBE3A, ADAMTS2, NMRK2, ZNF678, KRTAP10-12, OR2M5, PAH, FBXO25, TMSB15B, NLRP9, ZNF713, IQCJ-SCHIP1, OR10Q1, SPATA18, ELSPBP1, UBD, CD99, ADAM23, CCNQ, SLC22A9, ZNF519, TNNI3K, CT45A3, TEX36, PTCHD1, SIRT6, SSX5, EXO5, PIP, LCE1E, ZSCAN23, ZFR2, PIRT, CYP11B2, GAGE2E, MCM10, CYP2C18, PCDHGB4, SHISA7, BUD23, HS6ST3, ZNF92, OR5AS1, BTNL8, RAB12, EEF2KMT, CT45A10, CCDC166, LONRF1, BAX, KRTAP21-1, DLGAP1, LNX1, ASTN1, ZNF735, TYW1B, MRPS12, CD177, WIZ, KRTAP6-3, ZNF273, GPR39, ADAM20, GALNT9, ZNF382, CACNA1F, NTMT2, SSX2, OR4X2, ATPSCKMT, CLEC11A, TIMP1, ZNF486, FEZF1, MIB1, TPSB2, CLPTM1L, AJAP1, VCX2, MTMR8, KLF1, L3MBTL4, CCDC74B, MAMSTR, GDNF
Column: pone.0173723.s006.xlsx-E_Granulocyte_AML_A-Gene_3
Caption: **S5 Table**  dLOCKs.This file contains ten tables labeled A–J.(XLSX)  Click here for additional data file

Genes (145): ZMYND11, ENPP3, OR2H2, RESF1, XAGE3, PRAMEF12, APC2, COLEC11, TRIM51, MAGEA9B, DEFB119, OR2T5, PLXNA4, TDRP, SPANXA1, KRTAP6-2, CXCL12, ZNF391, POTEC, LCN9, FAM86B2, NTRK3, ZNF679, ASNS, RBM3, TMEM86B, CCDC3, SSC5D, ZNF586, MCF2L, IZUMO1, LCE1B, ZNF680, ZNF714, SPATA31E1, CT47A3, BRINP2, ZNF26, PGLYRP2, ZNF726, COMMD5, SLC5A2, ZNF682, UBE2S, FBXL7, ADH1C, HERC2, SOX11, HSBP1, CYP2E1, PAPPA, ARHGAP28, OXTR, TPSAB1, KRTAP11-1, MIER2, RDH13, TPTE, SGCB, HEPHL1, NBPF10, OR4C15, ALAS2, SYNJ2BP-COX16, KCNIP3, MAGED4B, GRK1, EPSTI1, ZNF222, ZNF260, EMP2, FLYWCH2, LAGE3, SPRR2D, CST1, KLHDC7A, OR2M4, ZNF99, SPIB, SCGB2B2, DUSP9, DNAH9, TBC1D3, OLFM2, ZNF623, PLA2G2E, CBLN1, SLC6A18, WDR87, WDR70, REG3G, NAA60, ERAS, EBI3, ZNF35, NPHP4, KLK14, OR3A2, ZNF717, GAGE5, SLC45A2, PIGG, OR4A47, EVC2, USP17L13, SNTG2, CT45A2, SHH, AGRN, PDZK1IP1, CYP11B1, MRPL54, ZNF33A, PIAS2, ADGRE2, MAGEA2, TEX101, ONECUT2, OR1S1, PFKP, ANKRD30BL, ZNF556, HMGB4, MXRA5, ANKRD30A, MROH9, PDZD4, FBXO17, LRRC55, PLEKHA4, GAGE2A, SDR16C5, FAM86B1, KRTAP12-4, OR1I1, GLT1D1, NLRP8, OR5M3, USP51, PSPN, OPN1MW, C19orf81, TPTE2, ZNF354B, ERICH1
Column: pone.0173723.s006.xlsx-E_Granulocyte_AML_A-Gene_4
Caption: **S5 Table**  dLOCKs.This file contains ten tables labeled A–J.(XLSX)  Click here for additional data file

Genes (113): OR2H1, OR1D2, ZFP42, ADH1B, MEX3D, CT47A2, OR4M2, KRTAP6-1, ZNF492, PCDHGA11, CMPK2, SPANXA2, ZNF852, MAL, LCE1C, ZNF554, PTPRH, OR1F1, ZNF230, MATK, DHRS3, ZG16B, FECH, USP17L12, HSD17B3, F10, GPR32, SSX3, UBA2, OR5D14, SPRR1A, TMEM185A, FUT2, CT45A5, SPATA31C1, GAGE2C, SSR4, COX16, KRTAP10-9, GAGE13, CSMD2, PLP2, POTED, PCP4, SNX19, ZFP2, DPPA4, ZNF626, ZNF514, MYOCD, MYBPC2, GJD4, TIAM1, TAF4, CTU1, SYN3, PAGE5, FANK1, ZFP82, OR2L5, ERICH1, EHMT1, NHSL2, SMOC2, TERT, APEX2, NLRP11, MAPK15, OR4C16, MC5R, CASP14, ARHGEF10L, PLA2G2D, CRMP1, ZNF581, ZNF709, PLXNA3, OR8U3, POTEF, CIMAP1D, ZNF138, BAGE, ZNF91, OR4X1, DEFB124, ZNF132, TEX28, ZNF570, ELK1, MRPS2, OR2T2, NAT14, OR7A10, FAM156A, ZNF90, BTNL3, C12orf42, TBC1D3L, CTAG2, AHCTF1, ISG15, MYT1L, IZUMO2, ABCD1, SYNDIG1, OR1S2, MAGEA6, OR7G1, DHDH, FRG2C, CRB3, CHFR, UQCRFS1
Column: pone.0173723.s006.xlsx-E_Granulocyte_AML_A-Gene_5
Caption: **S5 Table**  dLOCKs.This file contains ten tables labeled A–J.(XLSX)  Click here for additional data file

Genes (79): HES4, OR2T4, GABRA3, ZNF555, CYP4A22, ZNF107, NLRP13, ZNF580, KRTAP19-8, USP17L11, OR4C11, TAS2R1, GPKOW, GRM6, ITIH6, SPRR1B, SOHLH1, DAPK1, CACNA1B, DMRTC1, FUT1, MADCAM1, PRAMEF11, CXCR3, ZNF180, REEP6, ARAF, MEFV, ZKSCAN7, LCE2D, KRTAP10-8, KRTAP19-2, ZNF30, FAT1, SPANXC, SLC25A23, CT47A1, PRKX, TMEM132D, ZNF208, CTNNA2, OR5M1, SHANK1, ZNF93, EPS8L1, PRKN, TFAP2C, SSX2B, NUCB1, OR4C3, DNASE1L1, JOSD2, OR2L2, CTAG1A, PAGE3, ZNF878, GAGE12H, PCDHGB3, OR10W1, OR1A2, GORAB, ZNF182, FRMD1, ADH1A, DEFB123, SACK1H, GAGE7, ZNF695, KLK5, HACL2, L1CAM, OR5W2, PXDN, PTPRM, MAP2K4, CST7, ATP2B3, ZNF571, TRAPPC2B
Column: pone.0173723.s006.xlsx-E_Granulocyte_AML_A-Unnamed_24
Caption: **S5 Table**  dLOCKs.This file contains ten tables labeled A–J.(XLSX)  Click here for additional data file

Genes (73): GYG2, ZNF473, KLK6, ZNF724, SSX1, C1orf94, TIMM17B, CFP, OCA2, FGF21, LCE4A, UBL4A, TBC1D3C, ZNF529, PRAMEF4, ZNF625, ADAMTS16, SPRR2A, PCDHGA2, OR1A1, CST4, FZD10, OR2T3, ZNF597, ZNF14, SLC1A6, NCKAP5, KRTAP8-1, GCNA, TPGS1, GP6, ZNF85, KRTAP10-7, PIN1, SRPK3, OR4B1, FIZ1, GAGE12I, USP17L10, CYP4X1, MAGEA4, PAEP, ZNF566, SOX1, GAS6, GAGE2C, CYTL1, PLA2G2F, ZNF660, REG3A, PABPC1L2B, CAV3, ZNF418, OR2L3, DACT2, AGPAT4, IQANK1, ZNF701, SPO11, ZNF77, ARHGAP28, RFPL4A, OR5D16, CTAG1B, ZNF669, OR9G9, CT45A7, MAS1L, KRTAP19-3, LYPD5, PSG8, CT47A9, OR9I1
Column: pone.0173723.s006.xlsx-E_Granulocyte_AML_A-Unnamed_27
Caption: **S5 Table**  dLOCKs.This file contains ten tables labeled A–J.(XLSX)  Click here for additional data file

Genes (42): PSG9, ZNF497, USP17L18, OR9G4, CT47A8, PPP1R3F, NOTCH3, ZNF579, DENND1C, VWA5B1, ZNF101, FAM156B, ZNF627, GAGE13, ATP6AP1, SHFL, KLK7, ZNF630, KRTAP19-1, GAGE10, TIGD7, TRIML2, HNRNPCL4, PCDHGB1, CST5, CDH4, LCE1A, CT45A6, SYN1, CEACAM20, DEFB121, ZNF568, OR1G1, RTF2, OR2T1, GLT6D1, ZNF100, SOX9, OR2M3, ZNF502, GABRA5, KRTAP10-6
Column: pone.0173723.s006.xlsx-E_Granulocyte_AML_A-Unnamed_30
Caption: **S5 Table**  dLOCKs.This file contains ten tables labeled A–J.(XLSX)  Click here for additional data file

Genes (32): ZNF263, DSCAM, GAGE12J, ZNF875, ZNF433, FAM236A, KRTAP10-5, OR2M2, PRAMEF7, PSG6, TRIML1, IRX1, GAGE6, KLK8, SPANXD, ZNF121, KRTAP19-6, FATE1, PRICKLE3, LCE3A, RPS5, NOMO1, PCDHGB7, OR5AR1, KIAA1143, NTM, SBK2, WTIP, ZSCAN20, CT47A12, UBXN10, PIERCE1
Column: pone.0173723.s006.xlsx-E_Granulocyte_AML_A-Unnamed_33
Caption: **S5 Table**  dLOCKs.This file contains ten tables labeled A–J.(XLSX)  Click here for additional data file

Genes (29): ZNF585A, LDOC1, PRAMEF1, CT47A11, ZNF599, PSG7, OR9G1, OR2AK2, IGSF9B, ZNF266, SBK3, WDR45, SPACA5B, KRTAP10-4, LCE3B, ZNF540, ZNF506, NR1H2, PCDHGB6, F11, ZNF431, ZNF284, KRTAP19-7, GAGE2B, GAGE12J, GABRB3, KLK9, RPL10, ZNF835
Column: pone.0173723.s006.xlsx-E_Granulocyte_AML_A-Unnamed_36
Caption: **S5 Table**  dLOCKs.This file contains ten tables labeled A–J.(XLSX)  Click here for additional data file

Genes (22): KRTAP19-4, OPCML, CT47A10, KRTAP10-3, IRX2, GAGE4, ZNF569, ZNF430, ZNF577, ZNF285, FBXL12, ZNF8, PRAMEF2, LCE3C, SIGLEC9, OR5M10, PCDHGB5, OR2L8, ZNF439, CCDC120, ZSCAN32, GAGE12B
Column: pone.0173723.s006.xlsx-E_Granulocyte_AML_A-Unnamed_39
Caption: **S5 Table**  dLOCKs.This file contains ten tables labeled A–J.(XLSX)  Click here for additional data file

Genes (20): OR7D2, ZNF763, KRTAP10-2, PCDHGA3, ZNF283, PSG5, GAGE2A, PRAF2, CFAP107, ZNF578, OR2C1, OR5M11, ZNF793, LCE1D, KRTAP19-5, SLC38A5, FLNA, ZNF585B, GAGE12C, USP29
Column: pone.0173723.s006.xlsx-E_Granulocyte_AML_A-Unnamed_42
Caption: **S5 Table**  dLOCKs.This file contains ten tables labeled A–J.(XLSX)  Click here for additional data file

Genes (16): KRTAP10-1, KPLCE, ZNF221, ZNF559-ZNF177, ZNF44, ZNF493, EBP, AADACL4, GDI1, TFE3, ZNF550, GAGE12D, NAPSA, PSG2, ZFP30, ZNF790
Column: pone.0173723.s006.xlsx-E_Granulocyte_AML_A-Unnamed_45
Caption: **S5 Table**  dLOCKs.This file contains ten tables labeled A–J.(XLSX)  Click here for additional data file

Genes (18): KRTAP10-10, ZNF738, ZNF45, SIPA1L3, ZNF558, PRAMEF8, FAM3A, PCDHB13, GAGE12E, LCE6A, AACS, KRTAP20-3, ZNF69, SSX4B, KCNC3, GATA1, ZNF345, PSG3
Column: pone.0173723.s006.xlsx-E_Granulocyte_AML_A-Unnamed_48
Caption: **S5 Table**  dLOCKs.This file contains ten tables labeled A–J.(XLSX)  Click here for additional data file

Genes (15): KPRP, ZNF429, ZNF850, PCDHB9, ZNF559, TBC1D25, ZNF823, KRTAP15-1, KCND1, ZNF211, GAGE12F, ZNF223, ZNF665, PASD1, PRAMEF9
Column: pone.0173723.s006.xlsx-E_Granulocyte_AML_A-Unnamed_51
Caption: **S5 Table**  dLOCKs.This file contains ten tables labeled A–J.(XLSX)  Click here for additional data file

Genes (16): PORCN, ZNF567, FPR3, OR1M1, CNGA2, PSG1, LCE1F, CCDC22, TSPEAR, ZNF20, PCDHB8, KRTAP13-4, GAGE12G, ZSCAN4, AADACL3, ZNF224
Column: pone.0173723.s006.xlsx-E_Granulocyte_AML_A-Unnamed_54
Caption: **S5 Table**  dLOCKs.This file contains ten tables labeled A–J.(XLSX)  Click here for additional data file

Genes (10): KRTAP13-1, FTSJ1, ZNF225, ZNF440, PIM2, DPRX, PCDHB3, ZNF71, PDXDC1, MAGEA2B
Column: pone.0173723.s006.xlsx-E_Granulocyte_AML_A-Unnamed_57
Caption: **S5 Table**  dLOCKs.This file contains ten tables labeled A–J.(XLSX)  Click here for additional data file

Genes (13): ZNF461, ZNF441, ZSCAN1, MAGEL2, KRTAP13-2, WDR13, TMEM132C, OR2Z1, SLC35A2, ZNF226, KRTAP10-11, MAGEA12, PCDHB2
Column: pone.0173723.s006.xlsx-E_Granulocyte_AML_A-Unnamed_60
Caption: **S5 Table**  dLOCKs.This file contains ten tables labeled A–J.(XLSX)  Click here for additional data file

Genes (8): ZNF443, OR7E24, ZNF229, GRIPAP1, NPIPA1, PCDHB7, PRRG3, KRTAP25-1
Column: pone.0173723.s006.xlsx-E_Granulocyte_AML_A-Unnamed_66
Caption: **S5 Table**  dLOCKs.This file contains ten tables labeled A–J.(XLSX)  Click here for additional data file

Paper: PMC5354391 (part 5 of 19)
